Gene lists read by software from the paper's tables and supplementary files (Rummagene). Names were converted to human gene symbols, whatever the organism studied; row order is not kept.

Genes (107): ACER3, ACTA1, AMMECR1, APOE, AQP10, ASPH, ATP1B2, AXL, BAMBI, CBFB, CDCA7L, CERK, CILK1, CKAP2, CLDND1, COMMD8, CPNE5, CRY2, DAAM1, DAZAP2, DCAF7, DES, DNAL1, DPYSL4, EMP2, EPHB3, GNB4, GTPBP1, GUCY1A2, H2AZ2, IGFBP2, IGFBP7, KCNC4, KCTD17, KRABD3, LCLAT1, LDLR, LEPROT, LSS, MARK1, MPP2, MYH7, NAA60, NCKAP5L, NFATC3, NPPA, NUDT21, NXPH4, OCRL, OSGIN2, PALM2AKAP2, PAPPA2, PCMTD1, PDPK1, PFDN6, PHACTR2, PHC2, PHGDH, PLEKHA2, PLEKHA6, PLXNB2, PPP1R12C, PPP1R15B, PROS1, RBX1, RC3H2, RELN, RGL1, RPP25, SDCBP, SELENOI, SF3B4, SLC2A12, SLC2A4, SLC38A1, SLC40A1, SLC4A4, SNX4, SPSB4, SQSTM1, SSRP1, ST3GAL1, TACC1, TAF9B, TAPBP, TBL1XR1, TMED8, TMEM127, TMOD2, TNFRSF12A, TNS3, TRAK2, TRAPPC9, TSPAN4, TTC39A, UBE2D1, UBE2J1, UBE2J2, UGP2, VTI1B, XPR1, ZCCHC24, ZFP36L2, ZFYVE16, ZMYM2, ZNF267, ZNF704
Column: jciinsight-9-161356-s009.pdf-30-FNIP2

Genes (107): ABHD12, ACVR2B, ADAMTSL5, AIF1L, ALCAM, ANKFY1, ANXA3, AP3M1, APBB1, APCDD1, ARHGAP26, ARPP19, ARRB1, ATP7A, AZI2, CACHD1, CALM1, CAPN7, CBR4, CD24, CD47, CDK18, CLASP2, CLIC5, COL2A1, COMTD1, CPEB4, CRIPTO, CSNK1A1, CYCS, DDX3X, DIAPH1, DIRAS1, EHD3, EIF2AK3, EIF3J, EPHA2, EPS8, FADS3, FAM219B, FAM222B, FOXO3, FOXRED1, GADD45G, GALNT10, GMNN, GOLGA2, GPX3, HPS5, ITGA6, JPH3, KCNJ4, KCTD2, KIAA0040, KIAA0319L, LBR, LNX2, LYRM7, MLEC, MOAP1, MOB1A, MRS2, NCKIPSD, NFIB, NMNAT2, OGDHL, OTUD3, OXSR1, PACSIN3, PANK3, PARVA, PGAM1, PGBD5, PHC1, PHF10, PLEKHA3, PLEKHG3, PLEKHM2, PLPP7, PRDM2, PRKRA, RAB15, RAP2A, RHOT2, RILP, RNF157, SEC14L5, SESN2, SH3D19, SLC35F5, SLC39A8, SOD3, SPAG9, SPRY2, TCF12, TENT5A, TMED7, TMEM129, TMEM178A, TMEM40, TMTC1, TNNI3, TSPAN13, UCK2, WASF3, XPO4, ZBED1
Column: jciinsight-9-161356-s009.pdf-31-PPIL1

Genes (105): ADO, AEBP1, AGO4, AIDA, ARAP1, ATAD2B, ATP1A2, B4GAT1, BLTP3A, BMP1, BRSK1, C1orf226, CD81, CDKN1C, CHMP3, CHPF, CLSTN2, CNOT6, DMKN, DNAAF9, DNAJC10, EDNRA, EEIG1, EIF5A2, EXOC6B, EXT1, FAM234A, FBXL18, FGF1, FITM2, FLRT2, GIPR, GMPR, HMGB3, HMGCR, HTRA1, IER3, IGDCC4, IGFBP4, IL6R, IRGQ, KIF1A, LPL, MAPK8, MAPRE1, MBD2, MCMBP, MDK, METTL2A, MLLT11, MLLT3, MMP24, MSRB3, MXD4, MYLIP, NAP1L4, NDRG4, NECAB3, NEU3, NIPAL4, OSR1, PBXIP1, PCYOX1, PDE4DIP, PGGT1B, PHLDA1, PI4K2A, PLIN3, PMP22, POMGNT2, PPARGC1A, PPM1K, PPP2R2A, PRKACB, RAD23B, RBM24, RRAGD, SBK1, SLC25A4, SLC39A7, SLC4A2, SLC8A1, SLK, SMC2, SOCS2, SSBP3, SSR3, STRA6, STUM, SUSD5, TAF13, TK1, TNNT1, TOMM40, TPM3, TSC1, TSPAN32, TTLL12, TXNDC16, UNC13B, VPS53, VPS54, YES1, ZNF181, ZNF652
Column: jciinsight-9-161356-s009.pdf-32-SORD

Genes (105): ABCA7, ADORA1, ANKRD13A, APOA1, ARHGAP27, ARHGAP42, ASNSD1, ATOSA, B4GALNT3, C4orf46, CACNA2D2, CCDC51, CDK19, CDV3, CEBPG, CHD7, CHERP, CLDN6, COL21A1, CRABP2, CTSV, CTTN, DAB2IP, DCUN1D2, DDX6, DESI2, DNAJC5, DOLK, DRD1, DTNA, EPM2A, ERC1, FAABTP, FAM3A, FERMT2, FSCN1, G0S2, GFOD1, GNL3L, GTF2E1, GUF1, HADHA, HIPK3, IGSF9, JADE1, KCNMB4, KCTD20, KLHL4, LPP, LYPLA1, M6PR, MASTL, MEF2C, MFF, MIOS, MPP3, MPZL1, MRPL33, MTR, NDUFA1, NEBL, NHSL3, NOAZFP, NR1D1, PIEZO1, PLEKHH1, PPP1R12B, PRKAA2, PRKN, PRODH, PTP4A2, RAB3GAP1, RANBP6, RAP1GAP2, RBPMS2, RBSN, RNF19A, RNF44, SELENOF, SELENOT, SH3BP4, SHB, SLC22A23, SLC27A3, SMARCA2, STAM, STK40, SUGT1, SYNPO2, TACC2, TMEM88, TMPO, TNPO1, TOM1L2, TPD52L1, TRIM2, TSEN54, TTC28, TUBE1, UBE2G2, UBE2V2, VGLL4, XIRP1, YARS1, YPEL3
Column: jciinsight-9-161356-s009.pdf-33-NHLRC3

Genes (107): ACOT9, ADCY6, ADD3, AGPS, AK1, AMER1, ANKRD29, APOL2, ATP1A1, ATP6V1D, ATXN1L, BMP2K, C1orf105, CASP3, CAVIN3, CCNI, CCSER2, CDK1, CHN1, CLTA, CMKLR2, CMTM3, CRYBG3, DAPK1, DCUN1D4, DEPDC1, DNAJC14, DRC8, EAF1, EFNB3, ELK4, EPHA7, FADS2, FAM20A, FAM8A1, FASTKD5, FEM1C, FGD6, FIZ1, FLII, FUCA2, GALNT17, GLP1R, GM2A, GORASP1, GPR107, GRID1, HMG20B, IPO9, KARS1, KDELR2, KTN1, LAMB1, LANCL1, LGALS3, LGALSL, LLGL2, LMOD2, MEGF6, MGAT5, MIGA2, MRPS14, MSS51, MYO1C, NADK, NALF2, NAPA, NCK2, NEURL1B, P2RX1, PIGN, PLEKHA7, PPARGC1B, PRKCZ, RAB23, RACGAP1, RAD1, RALGAPA1, RANBP10, RASD1, RASGRP2, RBBP7, RGL2, RNF145, SARAF, SLC16A6, SLC25A46, SLC43A2, SMPDL3B, SNX24, ST3GAL4, STK39, SYNJ2, SYNPO2L, TCF7L2, TMC6, TMEM116, TMEM245, TRPC4AP, TSC22D1, VASN, VTN, WWC2, ZNF185, ZNF367, ZNF503, ZNF814
Column: jciinsight-9-161356-s009.pdf-34-ABCA1

Genes (106): ADAMTS15, ADGRL3, ARHGEF16, ARNT, ATG4A, ATP6V1E1, ATPAF1, BCL2L12, BRCA1, BRD8, BTBD3, C7, CARS1, CAVIN2, CD63, CHMP4B, CHSY1, CLCN5, CRTC3, CST3, CYP2J2, DBT, DCAF12, DCLK2, DCP2, DGCR6, DHCR24, DTD2, DTX3, ECE1, FADS1, FGFRL1, FRYL, GCOM1, GLRB, GNAL, GPC4, HAGHL, HECTD2, HIF1A, INTS2, INTS6L, IP6K1, IQCJ-SCHIP1, ISG20L2, ITGB1, JUN, KCTD21, KIRREL1, KLF13, KLHDC10, KLHL28, LETM1, LRRC49, LSR, LYSMD1, MAGI1, MAP1LC3A, MFN2, MINDY2, MSI2, MYL2, MYZAP, N4BP3, NAV1, NSUN4, NXPH2, PCNX1, PEX19, PJA1, PLCG1, PLEKHG5, PLEKHM3, POMT2, PTK2, PVR, RAB1A, RB1CC1, RBCK1, RNF144A, RSPH3, SASH1, SCD5, SHMT2, SLAIN2, SLC30A1, SLC35B4, SLC3A2, SLC41A1, SLC6A6, SPECC1, STARD10, STC2, STK17B, TENT5B, TINAGL1, TMEM72, TMEM87A, TNKS, TRIP6, UBE2H, UBXN2A, VANGL1, YWHAQ, ZMYND8, ZNF275
Column: jciinsight-9-161356-s009.pdf-35-YIPF5

Genes (103): ABTB2, ACTR1A, ADAT1, AFF3, AKAP13, ANKIB1, APOLD1, ATP1B3, AURKA, AVPI1, B3GALT2, BUB1, CAPN14, CAST, CHST3, CISH, CMTR1, COQ10B, CTF1, CTIF, CYTH1, DCP1A, DENND3, DHX15, EIF2S3B, ESRP1, FAM78A, FAXDC2, FMR1, G3BP2, GLRX5, GPD1L, GUCD1, HMG20A, IPO7, ITGB5, KCNQ1, KIF14, KIF1C, KNSTRN, KRABD5, KRT8, LARP1, LRPAP1, LRSAM1, MACROH2A1, MAP2K3, MAPK12, MED15, MED25, MRPS35, MTHFD2, MTRR, NASP, NKX3-1, NSL1, NUP62, OXNAD1, PA2G4, PAFAH1B2, PAG1, PAPPA, PAQR8, PDGFD, PDLIM5, PPIA, PPP6C, PRELID3B, PRSS8, RAP1B, REXO5, RFTN1, RNF123, SAFB2, SCARF1, SENP1, SERPINB1, SLC1A4, SLC20A1, SLC39A6, SLC4A3, SNAPIN, SPTLC3, SUDS3, TCF7L1, TMEM198, TMEM38A, TMEM63B, TOMM34, TP53INP1, TRAK1, UBE2N, VASH1, VPS52, WASL, WDR37, WDR48, YME1L1, ZNF24, ZNF3, ZNG1A, ZNG1B, ZWINT
Column: jciinsight-9-161356-s009.pdf-36-NAAA

Genes (107): AGFG2, AIFM1, ANTXR2, APEH, ARHGAP17, ARHGEF12, ARPIN, ATP6V1G1, BCL7B, BZW1, CA13, CACNA1C, CAPN2, CEACAM19, CENPT, CLSPN, CNBP, CORO1C, CUX2, CYGB, DAND5, DDX41, DGLUCY, DOK4, DVL2, ECT2, EDIL3, FAM120B, FAM193B, FANCD2, FBH1, FHOD1, FYCO1, FYTTD1, G2E3, GAB1, GALC, GASK1B, GON7, GPN3, HSPA8, IGFBP6, INKA2, KIF4A, LARP6, LGALS3BP, LHFPL6, LIN7A, LNPEP, LRR1, LTBP4, LURAP1, MARK3, MCM5, MGST1, MORN4, MYCN, MYH7B, NACA, NACC2, NHSL1, NMRK2, NUP93, P3H2, PACSIN2, PHLDB1, PIK3R3, PLAA, PLCD3, PLCE1, PLS1, PPM1H, PPM1L, PPP1R15A, PRKAR2A, PSAT1, RAB30, RARS2, RBM5, RNPS1, RSF1, SDC3, SEC62, SEPTIN11, SEPTIN8, SERAC1, SFT2D2, SIKE1, SKIC8, SLC66A2, SLC7A5, SLIT3, SMG5, SNX19, SOX4, SPRED2, STRN, SYNDIG1, TANGO2, TBC1D8, TPCN1, TXNDC12, UBXN11, UTP4, WDR73, WFS1, ZNF317
Column: jciinsight-9-161356-s009.pdf-37-WWTR1

Genes (105): ABHD18, ADAMTSL1, AMIGO1, ANKRD9, AP1M1, ARID3B, ATAD1, ATF7, ATG4D, C8orf33, CAPN10, CCNDBP1, CCP110, CDR2L, CFAP418, COL11A1, CRACR2B, CUL3, DAGLB, DDX46, DNAJC30, DPY19L3, DUSP15, DUSP3, ERI1, FAM114A2, FNDC10, FREM1, FSTL1, GADD45A, GATA5, GDF2, GGA2, GYPC, H1-0, HAGH, HAUS8, HES4, HMGXB3, KIF18B, KLF11, KLF15, KLHL24, KRT80, LOXL4, MAP3K9, METTL2B, MN1, MTRF1L, MYRF, NAPRT, NCOA1, NDUFC1, NFE2L1, NFIX, NOG, OSBPL10, PATL1, PCGF3, PCYT2, PDGFA, PKN3, PLXNA2, PNO1, PNPLA2, PODN, POLD1, POLG, PPM1G, PPME1, PPP1R1B, PPP1R3D, PPP2CB, PRDM5, PTGR3, RAD51, RALA, RARA, RREB1, RRM2, S100A16, SCHIP1, SDR39U1, SHROOM3, SLC16A9, SLC25A39, SLCO3A1, SPPL2B, SPRY1, SRPRA, STX6, STX7, STYX, SUSD4, TACC3, TAF3, TBC1D22B, TGFB2, TIPRL, TMEM176B, TMEM209, TRIM24, TSPAN9, WDR45, ZNF853
Column: jciinsight-9-161356-s009.pdf-38-SLC6A8

Genes (102): ACOT11, ACSS2, ADAM9, AGBL5, AMOTL2, ANK3, AP2A1, ARHGAP29, ATF2, ATP6V0B, AUP1, CACNA2D1, CCND1, CDC40, CDC45, CDKN2C, CENPL, CHCHD4, CKB, CNN3, CORIN, CSNK1G1, CXorf38, DLG2, DUSP22, EFR3B, EIPR1, EMC10, ETS2, FAM162A, FAM171A1, FANCG, FOSL2, GFM2, GTF2B, GYS1, HDHD2, HMGB2, ICMT, IFNGR1, ITGA7, KLHDC2, KLHL31, LYN, MAP3K10, MAP9, MAPK1, MCM3, MIA3, MID1, MIS12, MPV17L2, MRPL57, MXRA7, NCAPD3, NEU1, NKX2-6, NPR3, P4HTM, PICALM, PIGT, PIN1, POPDC2, PPFIBP1, PPP1R13B, PPP1R2, PRADC1, PRKCA, PRKCH, RAD18, RAF1, ROR2, SC5D, SDC1, SIK2, SLC25A40, SLC38A3, SMC4, SNAP25, SOX11, STAMBP, SULT1A2, TAOK2, TARS2, TGFB1, TGFBRAP1, THUMPD1, TMEM139, TMX2, TOX, TRAF3, TRIM5, TSPAN5, TTPAL, UAP1L1, UNKL, USP31, WDR86, WNT5B, WWC3, YIPF6, ZNF689
Column: jciinsight-9-161356-s009.pdf-39-LACC1

Genes (103): AAGAB, ABCA8, ADAMTS1, ANK1, ANO5, APC, ARF1, ARHGEF40, ARMC1, ASB13, B2M, BRINP1, C11orf24, C17orf75, C2CD2L, CCNG2, CDC6, CEBPD, CHCHD3, CHP1, CMIP, COL13A1, COPZ1, CPVL, CYP7B1, DCUN1D1, DDIT4, DHX36, DPP7, DTX3L, DYRK1B, EBF4, ERP44, GINS1, GK, GNAI2, GYG1, HHAT, IFI27L1, KDM2A, KIF26B, LMTK2, MAP1LC3B, MCC, MECP2, MICOS10, MKRN2, MPC1, NANOS1, NAP1L3, NARS1, NOMO1, NUDT5, NUP188, PANX2, PDGFB, PHF24, PKP2, PLPBP, PRRC2B, PRRG1, PTPA, PTPN3, PTS, RALGAPA2, RECQL4, RENBP, RILPL1, RIPOR1, RNF4, RYR2, SACK1D, SACM1L, SERINC2, SFRP5, SGCA, SH3GL3, SLC19A2, SLC35F6, SLF1, SMIM5, SMPX, SNX16, SNX30, SOX9, STARD7, STX3, SUSD6, SYNGR1, TAP1, TBX3, TEX2, TIMP2, TUBGCP4, UBA7, VEGFA, VSIR, XBP1, ZC3H12A, ZDHHC5, ZEB2, ZNF655, ZNF75D
Column: jciinsight-9-161356-s009.pdf-40-TOLLIP

Genes (102): ABCD1, ACOX1, ACSL3, ADAMTS12, AKNA, AP1G1, ASAP1, ATG16L2, ATP6V1H, B4GALT4, BTF3L4, C11orf21, CDCA3, CELF1, CENPM, CHDH, CNTROB, COL7A1, CREB3L1, CRY1, CSF1, CTNNA3, DCAF8, DDR1, DICER1, DYRK1A, EIF3K, FAM124A, FOXO1, FOXO4, GOT1, GPAA1, GSTO1, HACD2, ID2, INCENP, IRF1, IRF2, IRX6, KCNIP4, KIF20A, KLHL2, KMT5B, MED28, MPC2, MTREX, MXD1, MYBL1, NAV2, NCR3LG1, NFKBIZ, NOS1AP, NUDCD2, ODF2L, PBK, PDE1C, PDE6B, PDGFC, PDXK, PDZD2, PEX1, PNRC2, PPP1R13L, PSMB5, PSMD11, RFX7, S100A10, SAE1, SAP130, SGMS1, SLC1A3, SLC30A6, SLC4A1AP, SLC4A7, SORT1, SPDL1, SPX, ST3GAL6, STAP2, STAT4, TBC1D7, TLE2, TMCO4, TMEM165, TMEM51, TMX4, TNS2, TTI2, TYMS, UQCRH, USP46, VARS1, VCP, VPS45, WARS1, WDR26, YIPF3, YPEL5, ZC3H15, ZFHX3, ZFYVE27, ZNF703
Column: jciinsight-9-161356-s009.pdf-41-SLC38A7

Genes (102): ACADVL, AKT2, ANKRD52, AP1B1, APAF1, ATP2B4, ATP5MC1, ATXN1, BRIX1, C18orf32, CAPRIN2, CCDC126, CD2AP, CDC42SE2, CDK16, CEP350, CEP68, CHFR, CLCNKB, CORO2B, DDX39B, DHRS3, DIP2B, DLGAP5, DNMT1, DNPEP, DTL, DYNC2I2, ENOX1, FABP3, FANCI, FASTKD1, FBXO9, FGF12, GBA2, GGT7, GRAMD4, H1-10, HEATR3, HEY2, IL17RC, ITPKA, KCND3, LGI4, LOXL2, MAF1, MAN1A2, MARCHF3, MICALL1, MTOR, NCOA4, NDFIP2, NFATC2IP, NOP9, OPLAH, OSBPL11, PABPC1, PACS1, PALB2, PARP4, PHF2, PHF20, PKP4, PLK2, POLH, POLR2B, PRDM4, PSD, PTBP3, RAP1GAP, RDX, RGMB, RMDN1, RNF20, RNF5, RPL22L1, RRM2B, S100PBP, SAR1B, SCAPER, SEPTIN7, SERINC1, SERPINE1, SFRP1, SHROOM2, SLC25A44, SLC35F1, SNX29, SPTBN1, STX11, TMEM223, TMEM41A, TMEM97, TNFRSF25, TOPBP1, TSPAN18, UBE2B, USP32, VPS18, VWC2, YY1AP1, ZNF738
Column: jciinsight-9-161356-s009.pdf-43-TCEA1

Genes (99): AGT, AKAP8L, AKT1, ANAPC13, ASCC2, ATP6AP1, B3GALNT2, BAHD1, BMPR1A, BTRC, CCDC50, CDC20, CDC42EP3, CDON, CENPU, CLK3, CNTN1, CWF19L1, DBN1, DHDDS, EEFSEC, EGF, EMSY, ENTPD7, ESPL1, ETV5, EVL, FANCA, FBXL7, FBXW8, FDPS, GAK, GALNT16, GJD2, GPR146, GPRC5C, GPT, HJURP, IDH3A, ITPRIP, KIFC1, LDLRAD4, LHFPL2, LRATD2, MAN2A2, MAPK9, MAPRE3, MB21D2, MCOLN1, MEIS3, MICA, MMP23B, MPHOSPH9, MRFAP1, MTARC2, NAA40, NUP62CL, NXN, ODR4, PACSIN1, PAQR4, PERP, PINK1, PKMYT1, PNRC1, POLQ, POLR2G, PPAT, PPP3R1, PRDM16, PSRC1, RAB11FIP5, RAB27A, RAD54L, RBFOX1, RELL1, RIC3, RPN2, SCLT1, SCNN1D, SH3PXD2B, SH3TC2, SHBG, SLC25A13, SLC44A1, SMAD7, SYNJ1, SYTL5, TANC1, TKT, TMEM67, TONSL, TRIQK, TSPEAR, TSPYL2, UBE2S, UPP1, ZDHHC8, ZZEF1
Column: jciinsight-9-161356-s009.pdf-44-ERBB4

Genes (102): ADAMTSL2, AKT1S1, ALG9, AQR, ARHGAP10, ASIC3, ATP2B1, BCOR, BHLHE40, BRICD5, C1orf159, CAMK1D, CEP85, CHAMP1, CHST6, CMTM6, COL27A1, CYB561, DNAJC1, DNAJC15, DPY19L4, EIF4G3, ENPP5, EPC1, ETFA, FAM111B, FBXO22, FLCN, FRMD4B, FUZ, FZD3, GRN, GUSB, HERPUD2, HEXD, HK1, HUNK, INHA, MAGEF1, MAPDA, MBNL2, MEX3A, NARF, NDC1, NDUFA2, NIPAL2, NOMO3, NPTXR, NUF2, NUFIP2, NUP107, NUP35, OPRL1, PDLIM1, PIAS2, PIGK, PIP5K1B, PLCB4, PNKD, POLR2E, PPP1R14B, PPP1R26, PPP1R3C, PRMT2IP, REEP6, RHOF, RNF167, RPS6KA1, SEC23A, SGO1, SGTA, SIPA1L2, SLC27A4, SLC36A4, SLC39A10, SMIM3, SNN, SPTB, SULF2, SUN2, SYT7, TGFBR1, THG1L, THOC7, THUMPD2, TMCC1, TMEM230, TMEM237, TP53I11, TRAPPC14, TRAPPC6B, TSPOAP1, UBE2K, ULBP3, USP18, USP4, USP47, VPS9D1, XRCC1, XRN1, ZFAND6, ZNF121
Column: jciinsight-9-161356-s009.pdf-45-DNAJB6

Genes (101): ABCD4, ACOT8, ADAM15, ADAMTS9, AK9, ALAS1, ALDH3A2, ANKRD18A, APLP1, ARL6IP5, ARRDC3, ATF4, BRD1, BTN2A2, CCDC122, CENPC, CENPN, CHAF1A, CHUK, CIP2A, CMTM8, DAPK3, DYRK3, E2F3, ENO3, ENSA, EPB41L4A, ERMP1, EXOC8, EYA4, EZH2, EZR, FAM117B, FERMT1, GATA6, GOLGA7, GRHPR, GSTM4, GTPBP3, HCN4, HDAC5, HELQ, HERC2, HMGA1, HOOK2, KIF22, MARVELD1, MIEF2, MROH1, NDC80, NDNF, NTF4, NUFIP1, PATZ1, PCDHGC3, PHC3, PHF6, PPFIA1, PPP5C, PRDM11, PRMT5, PSMD2, RABEP1, RAD23A, RANGAP1, RHBDD1, RHBDD2, RIDA, RLF, RNF169, SATB1, SDF4, SERF2, SETDB2, SHQ1, SLC18B1, SLC25A11, SMIM13, SOCS3, STMN1, STOM, STX10, SV2C, SYT9, TBL1X, TELO2, TMEM201, TRIOBP, TSLIG1, TTC7A, UBE2QL1, UCP2, UPF1, VPS16, VPS36, ZNF609, ZNF764, ZNF780A, ZNF8, ZNF837, ZNF843
Column: jciinsight-9-161356-s009.pdf-46-ZNF646

Genes (103): ACAP3, ADGRA3, AFG2A, AKAP10, ATF3, ATP10D, ATP1A3, ATP6V0D1, AXIN2, BHLHE41, BORCS6, BSG, C9orf72, CALCOCO1, CCDC160, CCHCR1, CCNA2, CDC42EP4, CDH24, CENPE, CENPK, CEP57, CHST11, CLCN6, CLCN7, COA7, COBL, COX20, CSDC2, CYBA, DGAT1, DNM1L, DSN1, EFL1, EGR1, EPG5, FABP2, FHOD3, FKBP4, GIGYF2, GMCL1, HIVEP1, HLA-A, HNRNPUL2, HOMER3, IFT20, IQSEC1, KIAA1143, LAMA5, LGALS8, LOXL1, MAML1, MAML2, MDFI, MFSD12, MITF, MMP11, MRE11, MROH8, MYH9, MYL7, MYOZ2, NAA25, NCAM1, NCAPG2, NSD1, PARP14, PCCA, PDE4B, PHETA1, PI4KA, PIGW, PIGX, PIK3IP1, POLR1A, PPM1F, PXDC1, RAB8A, REST, RIMS3, RRP8, RUNDC1, SCX, SGO2, SHCBP1, SNU13, SPINT2, SWT1, TMEM126B, TOGARAM1, TXLNA, TYW3, UNK, USP22, VPS37A, VRK3, XPO5, ZNF25, ZNF425, ZNF587B, ZNF684, ZNF706, ZNF76
Column: jciinsight-9-161356-s009.pdf-47-KIFC3

Genes (98): ACTC1, ANGPTL2, ATF5, ATG2A, ATP5F1D, ATP6V1A, C5orf46, CD151, CDCA2, CEP76, CNTFR, COQ3, COX15, CPLX1, CSPG5, CTSD, CYBRD1, DAGLA, DENND5B, DOK7, ERCC4, EXO1, GET1, GRB10, HCCS, HDDC2, HEBP1, HECW2, HSD17B10, HSPA14, ICE1, IP6K3, IPO13, JMJD8, KIF15, KLHL17, KNTC1, LMAN2L, LRP10, LRRC28, LSG1, MCM4, MCM7, MSMO1, MSX1, MTERF2, MTMR1, MVK, NDUFA5, NEK2, NUP88, PAIP2B, PANX1, PARD3, PGAM4, PIK3C2B, PIK3CB, PLEKHJ1, PLPP3, POM121, POP1, PRXL2A, PRXL2B, PSME2, PTPRD, RAB31, RAB3A, RASSF5, RBM17, RFC2, RHOD, RND3, RNF150, RPS6KA4, SCFD1, SH3BP5, SIRT2, SLC35A5, SMURF1, SNF8, SNRNP70, SPSB3, SREBF1, SURF1, SYNRG, TEAD4, TERF1, TGIF1, THBS4, TPRA1, TTC23, USP48, USP51, WDR77, YAF2, ZBTB2, ZNF22, ZNF618
Column: jciinsight-9-161356-s009.pdf-48-KAT2B

Genes (102): AAK1, ABCA3, ABLIM1, AFMID, ARRDC4, ATAD3A, BANP, BBC3, C10orf71, C21orf91, CACNA1B, CASQ1, CBARP, CCNB2, CDADC1, CENPF, CHTF18, CLDN12, CMTM4, COG1, CREG1, CSRP3, CTSA, DDX39A, DHRSX, ECEL1, FAM171A2, FAM234B, FBN2, GDAP1, GEMIN2, GINS4, GLT8D1, GOLGA3, GPAT3, HINFP, HNRNPH3, IQGAP3, IRX5, KATNB1, KCNK3, KLHL23, LINGO1, LRRN4, LUZP1, MAMDC4, MAP3K3, MAPK1IP1L, MARCKS, MBTD1, MGST3, MLX, MRPL27, MTX2, MYADML2, MYBL2, NDUFS7, OTUD4, OTUD7B, PCK2, PCNA, PLEKHG4B, PPP1R3F, PROX1, PSMG3, PTMS, PYROXD1, RAB3IL1, RAMP1, RDH10, RECK, RHEB, RHPN1, RNF149, SAPCD2, SCARF2, SECISBP2L, SFXN4, SGPP2, SHANK1, SKIDA1, SLFN13, SS18L1, SSR4, ST6GALNAC4, STN1, TIMM44, TMED9, TPX2, TRIM23, TTK, UBA5, UBE3B, VWA8, WDR12, WRAP53, YAE1, YOD1, ZBTB41, ZFYVE9, ZHX3, ZNF747
Column: jciinsight-9-161356-s009.pdf-49-CDK2

Genes (102): ABCG1, ABL2, ACTR10, ADAMTS8, AFAP1, ANKRD17, ASH1L, ATP6V0A1, CHD6, CHRNA3, CNOT1, CNST, CPSF1, ECHDC1, EMC7, ESYT1, ETV3, EXOSC8, FAM168A, FEN1, FHIP1A, FIGNL2, FOXM1, GGH, GPATCH4, GPR157, H3C6, HOMEZ, HS1BP3, ITGA5, ITGB3, IWS1, KCTD6, KIAA0586, KLHL38, KLRG1, LAMC1, LARGE1, LIN52, LRFN4, LRRC75A, LYPLA2, MCM2, MGAT2, MKKS, MMADHC, MOB3C, MOCS1, NAGLU, NCAPG, NGRN, NPAS1, NPC1, NSDHL, NUAK1, NUP214, ORC4, PAK2, PAPOLG, PAQR6, PDE7A, POC1A, POR, PRRT4, RAB33A, RBAK, REEP4, SGSM2, SHARPIN, SLC12A4, SLC25A5, SMAD4, SNX2, TECPR2, TGS1, THAP11, TIMELESS, TIMM23, TMEM179B, TMEM80, TMEM98, TNIK, TRAF6, TRAPPC6A, TRH, TRNP1, TSPAN12, TUBA4A, UHRF1, USP30, VDAC1, WBP1L, WDR47, WIPI1, XRCC2, ZCCHC4, ZFP36, ZNF30, ZNF608, ZNF616, ZNF844, ZSWIM4
Column: jciinsight-9-161356-s009.pdf-50-PMVK

Genes (96): ADAM11, AFF4, ARHGAP11A, ARMH4, ARSK, ATL2, ATL3, ATP13A1, ATP7B, BAG1, BBS4, BRIP1, CA2, CAVIN4, CDC25B, CDCA7, CDKN2AIP, CHD8, CKMT2, CLASP1, CNPY3, CRADD, DENND4A, DERA, DNAJB4, EIF2B2, FBXL20, FBXL6, FGF2, FRMPD1, GABRE, HDAC6, IFNLR1, INCA1, INSIG1, KDSR, KIAA1217, KIF1B, KLF10, LNP1, LRRC45, MATCAP1, MCM10, MED1, MED13, MEX3B, MIIP, MRPS18A, MSI1, MYLK3, MYNN, NAPEPLD, NCAPH, NEXN, NGLY1, NMB, PALLD, PARP3, PIERCE1, PIGA, PIMREG, PKD1, PLA2G4C, PLEKHA4, PLXND1, PNPLA8, POLR3E, PORCN, PTN, RBM15, REV3L, RIC8B, RPP14, RPS6KL1, RTL10, RWDD2B, SCAMP5, SFXN3, SLIRP, SPC25, SPTSSA, TAGLN2, TET3, THEM6, THSD4, TPRN, TRPT1, ULK2, UQCRHL, USP40, USPL1, VAT1L, WDR35, YIPF4, ZNF597, ZSWIM8
Column: jciinsight-9-161356-s009.pdf-51-CSPP1

Genes (95): ADCK5, AGO1, AHNAK, ANK2, AP5B1, APOBEC3B, ARID2, ARL15, ATPAF2, BORA, C11orf96, C2CD3, CACNA1H, CDK5RAP2, CHEK2, CLN8, CNOT4, COL4A6, COL5A2, CREB5, CYREN, DHX35, DNAAF2, DNASE1L1, DUSP8, E2F6, ERCC8, ERICH5, ETFB, FJX1, FXN, GALT, GPATCH2L, GPN1, H2AC11, HAUS1, HDAC4, HELLS, IDUA, IFT122, IGF2, INPP5K, LIMD1, LRCH4, LRRC38, LRRC39, MAPK8IP1, MBD6, MKI67, MRGBP, MYL12A, NCAPD2, NICOL1, NIPA1, NRARP, ORC6, PARP2, PCDHA12, PCOLCE, PEX6, PIP4P2, PLEKHF1, PNPLA7, POLE4, POP5, PSMG1, PSPH, PYROXD2, QRICH2, QSER1, RNF187, RPE, RPP30, RSRC2, SLC61A1, SMIM10L1, SP1, SPC24, SPHK1, SYNGR3, SYTL3, TEX30, TLNRD1, TMED1, TMEM205, TTI1, UBAP2, UBE2C, UHRF2, UTP6, VMA12, ZC2HC1C, ZCCHC3, ZNF554, ZNF778
Column: jciinsight-9-161356-s009.pdf-52-PPP1R7

Genes (92): ACAT2, ANKRD13B, ARAP2, ARHGAP23, ARID4A, ATP5PO, C12orf43, C1orf50, C1orf56, C2CD2, C2orf92, CAB39L, CCDC18, CDCA8, CDT1, CENPA, CENPW, CHIC2, CHKA, CHST13, CISD1, CKS1B, CSNK2B, DERL3, EOGT, ERBB3, FAM131C, FAM174A, GEN1, GGT1, GLRX2, HS2ST1, HSPA6, IMMP1L, KIF20B, KIF2C, KLF12, LIG1, LRIG1, LRP4, LYSMD2, LZTS3, MAFK, MAP3K1, MCEE, MELK, METTL21A, MOSPD1, MRPL41, MT-CO1, NAA10, NABP2, NDOR1, NDUFB1, NDUFS8, NEURL4, PCED1A, PIGO, PIM1, PKDCC, POFUT4, POLA1, PPM1B, PROSER3, PSMC3IP, RAD51AP1, RSRC1, SEMA5A, SIPA1L1, SLC31A2, SP4, STK4, SULT1E1, TATDN3, TMEM160, TMEM86A, TNNC1, TNNT2, TROAP, TXLNB, TYW2, UBALD2, UMAD1, VPS11, WHAMM, WWC1, ZBTB34, ZNF260, ZNF286A, ZNF35, ZNF584, ZNF700
Column: jciinsight-9-161356-s009.pdf-53-CYB5D2

Genes (93): ACTR5, ADCY1, ADHFE1, AIFM2, ALS2CL, ARID1A, ASPRV1, AURKB, BACH2, BIK, BUB1B, C1QTNF1, CCDC78, CDC7, CEP55, CKAP2L, CYP11A1, DCLRE1A, DUS3L, EME1, ENKD1, EPOP, FAM216A, FAM76A, FLRT3, FOXRED2, FRRS1, GAL, GNPTG, GTSE1, GUCA1B, HCN3, HERC1, HMGN5, IFI6, KIF18A, LEAP2, LKAAEAR1, MACROD1, MED19, MMP1, MND1, MOK, MRPL34, MRPS31, MT-CO2, NDUFB10, NDUFB11, NEMP1, NR4A1, NT5C3A, OBSCN, OBSL1, OCEL1, OLFM2, PDXP, PFAS, PGBD4, PIF1, PLBD1, PLSCR1, PMF1, PNPO, PROSER2, PRR7, RFC4, SDHAF3, SDHB, SIK1, SIRAL1, SKA3, SLC16A5, SLC25A28, SLC46A1, SLC67A2, SNAPC1, SRRM2, SVIL, SYN1, TAF1C, TIMM23B, TMEM175, TMEM185A, TRIP13, TTC9, VAMP5, VEGFB, WASHC3, WDFY3, XRCC4, ZNF324, ZNF93, ZXDB
Column: jciinsight-9-161356-s009.pdf-54-AC022100_1

Genes (82): ADGRA2, ADSL, ALDH16A1, ALG5, ALPK3, ANO4, ARSG, ART5, ASPM, ATRIP, BABAM1, BOLA3, C9orf85, CA14, CCDC57, CCNB1, CDKN3, CFAP58, CIAO2A, COX7B, CPAP, EBP, EDEM2, FAM110C, FAM117A, FAM174B, FAM229B, FBXO5, FUNDC1, FUOM, GEMIN6, GPD1, H4C8, HCST, HDAC7, HLA-E, HNRNPA1L2, HYLS1, KIAA1671, LCAT, LPXN, LRRCC1, MAP1LC3B2, MED12, MRPL48, MTRFR, NDUFAF2, PDK1, POGLUT2, PPP1R14A, PUS7, RGS19, RHBDL1, RIPK2, S100A13, S100A6, S1PR2, SACK1H, SAMD10, SDHAF2, SEMA3B, SF3B6, SLC16A12, SLC25A19, SLC36A1, SPAG5, SPTBN5, TAS2R31, TCF19, TGFB3, TMEM74, TWNK, UBR4, UCN, WDR90, WSB1, ZBTB6, ZIK1, ZNF429, ZNF433, ZNF823, ZSWIM1
Column: jciinsight-9-161356-s009.pdf-55-FNTB

Genes (57): ABHD14A, ANKRD37, APOM, ARL6IP6, ATP6V1G2, B4GALNT4, C1orf162, C8orf88, CCDC134, CCDC28A, CCDC59, CDC25C, CENPQ, CLDN9, DBF4, DHRS12, DLK2, DOHH, DSCC1, EGLN3, GAS2L3, GDF15, GPR137B, H3C10, HROB, KRABD2, LRRC73, LYAR, METTL4, MICAL3, MNMIP1, MT3, MTLN, NBPF26, NDUFB8, OAF, PFKFB3, PODXL, PTPRU, RIMKLA, SFR1, SLC16A3, SLC25A35, SLC35A1, SLC44A3, SRD5A3, THAP10, TMEM267, TMEM54, TRAF1, TRAIP, TWIST1, UCHL3, ZNF440, ZNF460, ZNF551, ZSWIM3
Column: jciinsight-9-161356-s009.pdf-56-AC092139_1

Paper: PMC11143964 (part 2 of 2)
